Paper: PMC8863836
Gene lists read by software from the paper's tables and supplementary files (Rummagene). Names were converted to human gene symbols, whatever the organism studied; row order is not kept.

Column: 41420_2022_850_MOESM2_ESM.docx-4-Gene
Caption: The cirrhosis model was induced in mice to assess the role of lncRNA SNHG**1**  Supplementary Tables
Genes (5): TTR, SMURF1, ALB, AFP, GAPDH
